Paper: PMC11794176
Source: Rummagene, which extracts columns of genes from supplementary tables. Genes are given as human symbols even where the study used another organism, and not in the table's order.

Column: mmc1.docx-19-BAG6
Genes (9): ABHD16A APOM BAG6 C6orf47 GPANK1 LY6G5B LY6G5C LY6G6D LY6G6F
